Paper: PMC2667407
Gene lists read by software from the paper's tables and supplementary files (Rummagene). Names were converted to human gene symbols, whatever the organism studied; row order is not kept.

Column: 1471-2148-9-51-S1.xls-Sheet1-Human_Cluster_19_6
Caption: Tadepally et al. [2] report that **1**  Additional file 1Supplemental Table 1. Summary of the reanalysis of chimpanzee orthologs for human gene clusters 19.6 and 19.12  Click here for file
Genes (53): KLF1 ZNF136 ZNF160 ZNF175 ZNF20 ZNF28 ZNF320 ZNF331 ZNF347 ZNF350 ZNF415 ZNF432 ZNF433 ZNF439 ZNF44 ZNF440 ZNF441 ZNF442 ZNF443 ZNF468 ZNF480 ZNF490 ZNF491 ZNF528 ZNF534 ZNF563 ZNF564 ZNF577 ZNF578 ZNF600 ZNF610 ZNF611 ZNF613 ZNF614 ZNF615 ZNF616 ZNF625 ZNF627 ZNF649 ZNF653 ZNF665 ZNF677 ZNF69 ZNF700 ZNF701 ZNF709 ZNF761 ZNF765 ZNF766 ZNF791 ZNF799 ZNF808 ZNF813
